Paper: PMC7025553 (part 1 of 2)
Gene lists read by software from the paper's tables and supplementary files (Rummagene). Names were converted to human gene symbols, whatever the organism studied; row order is not kept.

Column: Table_3.XLS-Sheet1-Supplementary_Table_S3_FPKM_values_of_differentially_expressed_genes_in_p53_KO_CNE2_vs_control_CNE2_cells_and_primary_NPCs_vs_normal_nasopharyngeal_mucosal_tissues; Table_3.XLS-Sheet1-Unnamed_8
Caption: TP53INP2, downregulated in the CNE2 cells were also downregulated in NPC tissues (Figure 5E, **Supplementary Table S3**)  Click here for additional data file
Genes (135): ZWINT CXXC5 SPARC MAGOHB PXDN TUBB CBX7 TTF2 MXD1 RSPH3 TLCD2 LHX2 FJX1 NPNT TIGAR TTC21A GINS3 CFAP53 GRAMD1C TRIM7 C3 FBN1 INHBA PDSS1 S100P GNAL BCL6 ASS1 NEBL LNX1 NPL LRG1 CCDC146 SERPINB3 EML6 FERMT1 ABCA13 SOX6 RRM2 IFIT2 CFAP251 CLIC3 CLIP4 AKR1C1 SERPINB13 RSL1D1 CIMAP1B THBS1 KLHDC7A NCF1 COL8A1 HMGA2 LUM CNN3 NOP16 PRKAR2B CDC45 TSPAN1 C22orf23 CDCA2 ENKUR PCNA MYO1D RORB LRRC34 CNTNAP2 SDC2 DHRS2 ANXA9 FRMD4B LRP10 KLF4 CCT6A RSAD2 FPR3 CCL5 TPPP CAPS2 UHRF1 AKR1B10 H2BC21 CYP24A1 CCDC69 ATF5 CLDN23 ST6GALNAC1 CFAP58 FMO5 ADSS1 POSTN AHNAK2 HOXC6 IRAK2 GINS2 SPC25 COL6A3 ANLN DNAH10 MCM10 ESCO2 KPNA2 NRP1 LPL LCA5 AGBL2 FN1 PTK6 ALYREF HSPB8 ARHGEF37 COL5A2 MMP1 GDF15 FCRLA TP53INP2 CTPS1 RRAD IL20RB RPS6KA2 MPP7 MAK CDKN2B CDCA5 SERPINB4 EPAS1 RHNO1 ATP2C2 DENND2C RRP15 PLEKHH1 IFIT1 NR4A2 SMIM14 NCAPG RHOV

Column: Table_1.DOC-0-Gene_name
Caption: The primer sequences were synthesized by the Sangon Biotech (Shanghai, China) and listed in **Supplementary Table S1**  Click here for additional data file
Genes (12): ECM2 CCNE1 GAPDH IRS1 EPHA2 CDKN1A PDPK1 TP53 TLR4 CCN1 FN1 THBS1

Column: Table_6.XLS-Sheet1-Supplementary_Table_S6_Twenty-six_differentially_expressed_genes_enriched_in_PI3K-Akt_signaling_pathway_and_downregulated_in_the_p53_KO_CNE2_cells; Table_6.XLS-Sheet1-Unnamed_14
Caption: genes in the PI3K signaling pathway was downregulated in the p53 KO CNE2 cells (**Supplementary Table S6**)  Click here for additional data file
Genes (25): LPAR1 TP53 TLR4 PDPK1 COL6A3 GNG4 FGF18 EPHA2 LAMC3 SYK TNC CREB3L3 HSP90AA1 FGFR1 CCNE1 FLT1 PIK3AP1 RELN PPP2R1B IRS1 PDGFRB FN1 NGF THBS1 CCND1

Column: Table_2.XLS-Sheet1-Supplementary_Table_S2_Differentially_expressed_genes_in_the_p53_KO_CNE2_and_control_CNE2_cells
Caption: them, 1401 DEGs were upregulated and 1211 DEGs were downregulated in the KO-41 cells (**Supplementary Table S2**)  Click here for additional data file
Genes (2146): ITGAE INSIG1 ACSF2 LTBP1 CCN3 LRSAM1 CALCRL IBA57 IKZF2 FOXM1 GLIPR2 SATB1 CLUH ZNF674 CDKN1A IFI27L1 JPT1 BMPER NIPAL2 RGPD2 P2RY1 ZFYVE1 TMCC2 SCEL SYT8 INHBE PRODH KIAA0513 DUSP2 PCDHGC3 CYP24A1 WRAP53 EPHA1 SNX5 SOCS2 S100P UBE2L6 DNAJC12 STAT4 ALDH16A1 JMY GEMIN4 RAPGEF3 CARD14 IRAK2 BTG1 KCNQ5 MMD PALM STN1 KRT8 ZNF483 PCDHGB7 RHPN2 BLACAT1 C3orf18 KCTD17 HYDIN ISL2 EVA1A XBP1 GEMIN7 DOCK3 SORBS1 C15orf61 CYP2R1 PSG5 CCDC86 PTGFR PLEKHH3 LHPP PXYLP1 PAFAH2 EML6 HOXB8 UTP4 POLR3G NATD1 TIGD1 KCNMB4 SH2D3C POLR3C ADAMTSL4 PTGER2 TLE4 ZNF843 RRAGD RASSF9 DNAJB9 MILR1 GRAMD1C P2RX5 TUBA4A ZNF630 OR2A7 TSPAN15 SEMA3D RIOX1 MTURN SESN2 ULK3 SERTAD1 FXYD5 RHOU PRSS8 ACTBL2 NREP NOL11 FZD5 TRPV4 ACBD4 IDI1 CD70 ATOSA KISS1 PRICKLE1 ACP4 VGLL4 LYPD3 CISH RBCK1 GREP1 SPHK1 EME2 S100A13 PLAU CALCOCO1 ZC3H18 NR2F2 DMRTA1 FYTTD1 ABRAXAS1 DNTTIP2 IFITM2 NFE2 DOK4 DQX1 RCOR2 GAMT SYT15B LANCL1 MOAP1 COL9A3 LCA5 LNX1 JDP2 CTRB1 RARRES2 NKD2 SBK1 HDAC11 CASP1 ADAMTS14 MAB21L3 PRR7 SKA3 MACROD2 CGA MLKL YPEL2 MOCS1 TNFSF10 ZNF440 DCAKD BDKRB2 KIAA1549L SCD ACADS ECM2 MED11 DDX60 SPRY4 GNL2 TENM2 DNAJC11 FOXO4 TSPAN12 RAB36 SEC14L2 ACAD10 C1orf53 FUBP1 BAG2 SPARC PSPH HSD17B3 TCN2 HEY1 AUTS2 MAPK15 LMF1 MAN2C1 ATG16L2 ZNF777 CLPTM1 TRIML2 ANPEP NUFIP1 COL5A3 ANKRD39 FGF19 STING1 SEPTIN10 FRK EIF4G2 FBXO4 PLA2G6 FAM78A BLNK PXDN SRCAP PSMD2 PSMB2 NLRP1 RYR3 RGL3 CXXC5 HYAL1 IFIT2 ALOX12B AP4S1 GBP1 WDR31 SEMA3F FBXO36 LTV1 SHOX2 CBR4 UBE2B KIAA1614 MATN2 CYP4F11 RASSF6 MCM10 GLMP CLEC2D UGT1A6 SLC16A14 HGH1 MMRN2 TBC1D10A RGS17 HYKK DPH2 NR4A1 RDH13 CCRL2 MAML3 PPP1R15A ZBTB3 TP53 SLC20A2 CFAP44 PCYOX1L MAEA NEURL3 FN1 PPP5C MKRN1 RGMA DEPDC4 MRPS12 NFKBIB NR4A2 LPL CEP41 GLYR1 CORO6 AADAC IL1RAP ACTL8 SYTL2 HNRNPM ZBTB2 EML2 APOBEC3F PLK1 COPS3 PSG2 KLHDC8B MAF HCAR2 DDX19A ANP32E DIPK1B PRKCI NHERF2 MEX3B ARMCX3 ABCG1 C1QTNF6 JUNB FHAD1 NKX6-1 FKBP7 THAP6 MRTO4 BTC STARD8 ARMC6 ITGAX SHCBP1 ADGRB3 GRPR CRELD1 NEFL ENKUR GIPR NGDN MTMR11 GSTM4 PSMD8 TACC3 CNTNAP4 EIF3J DDX10 ARHGAP30 CCDC69 SLC25A42 KRT6B FGFR4 PRMT5 MCF2L2 CLCNKB EEIG1 MGMT SLC16A6 UNC93A EPN3 EMC8 CLSPN AOX1 ATP1A3 FBXO25 HAP1 PCBD1 ALDOC PLCD1 CACNB1 PPRC1 RPAP2 TAF7L CDH4 SRRT LMO1 FOXF1 CATSPER3 KCNH4 TXNDC17 NOP56 C1orf115 MST1 DPF3 AKR1C2 FGF18 NELL2 ANKRD1 LBR SLC9A7 RGS7 MICU3 CA12 ADAMTS12 ROBO3 LTA4H CHAC1 P2RX4 SLC7A11 CSF2RA NRP1 ZNF408 ITGAV MANBA POSTN SAMD5 FOLR1 RELN SGTB LGR4 SLFN5 AHNAK2 AASS CASP10 IFIT1 LRP10 MINDY2 CYBRD1 SMIM10 GOLGA2 TMEM150C POF1B CNTNAP1 STAG3 ZNF703 FAM219B ACP2 GLRB ANO9 DLX4 CMPK2 PMM1 SUPT5H IL6 PTX3 SFTPA1 TMEM120A BDKRB1 FOSL1 ATP8B4 HCAR3 RTN4R MOSPD2 CCDC97 PARP16 EIF2B3 RPE65 AATF IL31RA FHL1 WDR77 SPDL1 MLXIPL ZNF649 VLDLR ALG5 BNC2 HTRA3 SLC19A1 ORAI3 CARF PCBD2 ZNF605 APOBEC3G TENT5C MUC4 XCL1 IGIP NRGN ACKR3 ACER2 ZSWIM5 C1orf21 FAF2 TCP11L2 STAP2 NDUFA11 SYNM GSN CABYR KREMEN1 ERCC5 USP7 NHLRC1 HESX1 CHLSN CPT1A CENPH CSRNP1 RPL36A CDC20 ARHGEF40 NALCN DSG3 RAB7B KLF9 ID2 ANKRD36C PDE8B CTH NINL INPP5J CAPN8 PHETA1 CHMP6 SH2B3 FGFR3 FDPS ADA ADAMTS1 H2AX LRP1 RAPGEF5 ALPG MAOB SLC2A5 BBC3 DHX9 UBN2 DARS2 KALRN ZNF555 HNF4A GINS3 SULT1E1 HSD17B1 MAP3K8 OLFML2A CPAMD8 OSBP2 RGS3 HDAC5 ZEB2 SH3TC1 NKX2-5 ZNF554 PPME1 PRDM9 ATAD3B PPP1R9A GPRC5C PSMC6 ARID5A SH3RF2 CLCN6 ALDH1A3 GINS2 SLC9A9 EDA SLC39A4 CEBPD DALRD3 SLC30A4 PPFIBP2 EPHA2 LPIN1 GLI2 C12orf56 NINJ1 SAFB2 ZNF469 HBP1 LASP1NB ADCY6 CALB1 HHLA1 IL15 MOSPD3 ZNF704 STARD4 ANLN ULBP1 DLL1 CREB3L3 POMGNT2 CSPG4 RPUSD1 PGPEP1 ADSS1 ABCA5 CNRIP1 DIP2C HOXB9 PABIR3 ACTN4 AASDHPPT CHRNA10 RRS1 SERPINB3 FBLN2 PAK1IP1 KIF1A MN1 ANXA2R GEMIN5 DYSF ANKRD36B RNF152 FAM124A LRRC3 F3 STK32C KLHL41 MISO1 ATP7B SLC9A3 SSTR1 PCDHGA12 ADRM1 CREB5 GNG4 HEPHL1 EHD1 ERAP2 ESPN SAT1 CCDC190 TRAF1 PFAS NIPSNAP1 KLK5 GSTT2 TEX30 ARVCF FUT1 RAPGEF4 HOXD8 NOP14 STXBP6 STK17B PTPRM MIX23 ARHGAP39 CAMK1G KRTAP4-8 PRKN SCN8A ZNF326 F2R TNFSF18 MARCHF9 STARD10 AOC1 SIPA1L2 ZFP90 MYO7A DEF8 GABBR1 CFH TPRG1 RIMS2 GPR155 UBOX5 POLR3H VEPH1 GABARAPL1 ODAD2 ODC1 YIPF2 SMAD9 SRGN SYDE1 GBP2 IFT46 SLC16A13 ALX4 H2BC21 FAM227B CD177 KCNMB3 DCTPP1 SLC35F3 TMC5 TCEAL8 TMBIM1 DCAF4L1 ADRA2C CMTM8 PLCH2 HTR3A LARP6 ACAP1 FOXE1 SSC4D NAALAD2 ASS1 RSPH3 ZNF404 TXLNG PSMC4 HOXA13 ZC3H4 SRPX DRAM1 CRAT TBX18 CCDC62 PRPH KLHDC7A PLEKHH1 DPF1 PXK CEP112 CTSO TP53INP2 SERPINB13 SCN3A DNAH10 S100A4 RHBDL1 PTGS1 PSAT1 FAM111B HDAC6 KLK6 GADD45B ATP6V0E2 CCN2 BOP1 RNF122 TPM3 KIAA0825 CCDC28A TSLP TIMM10 PCSK1 MVK TRAM2 AP5M1 ZNF558 ADAM32 NPC1 WNT5B STARD9 BTG2 APBB3 RRM2 PDCD5 TUBA1B FERMT1 RASSF4 PKD1L2 TSSC4 MMAA MEA1 SH3GL2 TOP3A CCNF C4BPB PRSS22 SLC35G2 SPC25 PRPF19 BICDL1 KLHL4 LUM NOXA1 CLDN4 CCDC136 PCLO LYPD6 FABP5 ETS2 ZNF114 SPRY1 NYAP2 ATL3 ARG2 PEX5L HMGA2 NME3 TSR1 MAN1A1 MXD1 COX6B2 TRIM7 GXYLT2 BDH1 SLC7A7 MASP1 NCAPH NPTXR GPR37 KCND1 SEC24D DEPP1 C1RL HERC5 RNF40 TUBB2A GPC2 THAP12 SPATA33 KLHL13 ZNF235 OPTN ACSL1 ZNF91 LRIF1 KCNK6 ALDH5A1 MMAB TNFRSF10D TNS1 LURAP1L ZP3 ZNHIT2 INPP5D FKRP MPZL2 CNTF SIRAL1 PROCR UTP20 SLC25A27 ATP2B4 SEPTIN3 EPOR CRADD PDPN ADAMTS16 CCN1 STRA6 POMZP3 USP30 JAG1 LETMD1 PHAF1 RSL1D1 AMY2B ZNF280B RUVBL1 MFGE8 CAPS2 DKK1 HSPG2 FBXL15 NKAIN4 SLC12A8 TIMM50 MAFB FGD3 ABCA2 NCAPG TP73 CD22 ZBTB20 RFLNB ALG1 SCGB3A2 ADM5 SHISAL1 KLK10 NEURL4 CDKN1C LRRC61 DENND2D MACC1 MARCHF4 NGFR ZNF480 REEP1 CUL7 PGBD2 DIDO1 MCRIP1 PHYHIP BACH1 ACP3 GFM1 SART1 CIMAP1B COG2 COL8A1 CCL5 MNS1 GTSE1 ARHGAP26 LRRC15 PSME3 DAPK2 RXYLT1 PSG6 PYCARD FAM114A1 RAB15 RAB5B LTBP2 DPAGT1 ELF3 ACSS2 TNC MPP7 PDZD7 MYBL2 FNIP1 TPBG FJX1 NGEF UBA7 ANKRA2 IGFBP3 TMEM216 PAPLN DNAJC6 SULT1A1 NLGN3 PRKAR2B ZNF594 TOX CCDC146 HSP90AA1 KLRC2 PPARGC1A RBM14 MAGEA9B AADAT PCYT1A SARM1 GRB7 RASL11A MAST1 RUVBL2 CHRNA9 ALKBH8 TMEM263 ESAM ABCB9 MMP1 CRIP2 ANXA6 TMEM92 OVOL1 NEURL1 FTCDNL1 H2BC4 PDLIM3 CFAP57 PDE5A OCEL1 CDCA5 PBXIP1 ZNF397 PES1 CHAMP1 TTC21A LRP4 FST POC1B DENND11 ECM1 CCDC71L PCOLCE HIVEP3 SLC1A4 USP13 FARS2 NDRG2 BBS12 TCF25 PNO1 SGPP2 CLTCL1 ZNF484 FAR2 AMIGO1 NFASC TUBB NID2 FERMT3 MAFA EDEM1 UTP14A CXCL1 C9orf72 COXFA4L2 PIK3IP1 DGCR6 KRT16 FRMD3 SOX15 CA13 GSTT2B PHC1 U2AF2 IQSEC2 PDE7B PSMC1 PHLDA1 PDCD4 SNCG WHRN SPAG4 NUPR1 ALYREF CYTH4 ZNF48 CAPN2 KLHL35 NMRK1 IQCM E2F2 MAST4 EML1 ATP8A2 SUSD5 CREB3L2 PEX6 GLRX TRIQK ANO1 UCP3 GHDC NSF C1S SGMS1 CMYA5 GAL3ST4 ZBTB10 SLC25A33 CARS1 OPLAH SH3BP2 HS1BP3 NAALADL2 SEL1L3 CFAP69 IFT88 THBS1 ESM1 IL11RA NTN4 THRB ZDHHC11B TMEM71 ZNF736 CHPF BAIAP3 PSKH1 MAP1B COL1A1 KRT81 HAPLN3 UTP11 POLI KLK11 PAF1 CLDN7 PPP4R4 LEPR BEND3 TMEM269 CAMK2A SPRR1B PRICKLE2 H1-10 VWF MAST3 ANKRD29 CARD19 NLGN1 PIP4P2 IRS1 RPF2 ZNF771 VAMP4 MTSS1 NTF3 GALNT9 SLC7A6 PRMT6 CIMAP1C SOX6 DDIT3 AGR2 RBM43 ERFE FCRLA ALPP SLC27A1 ZNF512B FAHD2B LMLN IDH1 PAG1 ERP29 ZMPSTE24 MYORG ARHGAP25 TRIM28 GPRC5B TMEM53 WBP1 MYO1G PGP OXTR NEDD9 APOL3 RNF144A RASGRF2 SSH1 PADI1 SUSD4 TBX3 YJEFN3 GSPT1 EPDR1 ZNF239 ENTPD8 SERHL2 SKIDA1 CNN3 H2BC9 ZNF501 NME4 ADAM19 RTN4RL1 RGS9 DNAJA3 FBXO32 OSR2 ADCK1 PMM2 KCNS3 RASD2 FASN FLAD1 MAB21L4 LAT2 UHRF1 NEXN TOMM5 DNAJB5 DUSP4 DEPTOR CSF1R RRN3 LOX DORIP1 SEMA6C NUP98 NPTX1 CREBRF SRSF1 BICC1 KCP AIG1 ANKRD36 LRRN2 MAP3K7CL PLB1 TTYH2 ANKRD65 ASNS HNRNPAB STXBP5L WDR62 DCLK1 S1PR5 TESK2 HMGN2 OR2H2 TFB2M INSIG2 UNC5C SCNN1D MTMR3 TSC22D3 CDKN2C LRRC49 LMTK3 RUNX2 CBX7 SULT2B1 ST6GALNAC6 ST6GALNAC1 MORN1 PVR TMEM8B RANBP10 GTPBP4 CTU2 TP53INP1 CLIP2 CALCOCO2 ABTB2 ZNF493 MFSD2A MAP2K4 CCPG1 IL15RA HES6 APOL6 GNA15 STAT5A DHX37 SLC9A5 FBN1 OGDHL DIO2 DHX34 CTSS MCTP1 PSG1 CRLF2 CDCA8 WDR91 GCNT1 MMP7 TTBK2 PLCB1 CDKN2B SLIT2 MCM9 ARHGEF4 GTF3C6 PNPLA7 RAB17 HNRNPUL1 TSSK6 POLR1G SLC44A3 TRMT61A GRAMD2B PNPLA3 PPP2R1B DMBX1 ERO1B TTC39B PLD1 NUDT12 AMN1 TKT ATP6V0D2 FAHD1 CLDN1 IMMP2L CNTNAP2 DGKB HSPA8 LIPG TBC1D9B TIMP4 ZNF862 HTR7 ANOS1 SFXN3 C12orf76 CFAP157 ZNF280A EHF CEP89 IL7 SH2D5 ZNF100 UQCC4 LAG3 TPPP NEK7 PNPLA8 FARP1 ZNRD2 METAP1D DGKD IQCK LCMT2 ZNF467 HOXC6 LPAR1 MCAM PPM1K NR2F1 PELP1 STIL PNPLA1 OCIAD2 EDN1 FHDC1 DTNA ALDH6A1 GCNA ZNF296 ZNF697 MCEE MAPRE3 CCDC85A MRPL49 AGMAT CSF1 ATF5 ALOX5 FGF1 POLR2L MXD4 ATP2C2 MAMDC2 GASK1B ST7 CA9 ZNF544 EOMES GPR3 FLNC NUP62 LRP1B ITM2A ZNF2 ZNF711 CEL BDNF SOX5 JAKMIP3 RASA4 PRKACB SLC16A12 CDC45 SNRNP25 PGAP1 MORC2 PSG11 RHOQ IL17RC PKMYT1 SLC2A9 GARNL3 RRP9 STAG1 TLCD2 ESPL1 DNAJC15 LSG1 CD101 MAGOHB COL5A2 HES1 RAB27A RHOV TSPAN6 JAK3 EEF2KMT ERMP1 FMO5 IL1R2 NAP1L2 KHDRBS3 ARFGAP3 KCNS2 TMEM38A GJA3 PSMC5 NRXN2 ADORA1 PBDC1 ATP6V0A4 DDIT4 SRGAP3 SLC1A1 DNAJC30 GSDMD WDR45 VWA7 ZXDA ABCA10 CACNB4 NEGR1 KANK1 SLC35D2 SCD5 KLF4 GOLGA8G HSD17B7 ZFHX4 FANK1 COA7 LDLR MX1 PDP1 C18orf54 PTPRZ1 PIGW RIBC2 MED20 CCDC88B EVI5L POLR3GL HMGCR CLIC3 TFPI2 MAGEB17 PPM1M MAGEB2 TNFRSF9 EBF4 SEMA5A SENP7 NOL6 CTC1 CNTN1 PLEKHF1 SAMD15 SYNJ2 FAAH2 ZNF804A KATNAL1 HMGCS1 DRC8 TFR2 C1QBP B3GALT6 IP6K3 FOXA2 ANKRD44 NGF RAB3D WIPI1 FPR3 INCENP SH3RF3 MYEOV PRPF3 ZNF514 CCNG2 CPA3 IL17RE GDF15 SPEG TMEM201 TOM1 THSD1 MVD CERCAM NOP2 CLTRN NEBL DUSP16 ZWINT POU3F2 WDR90 KNDC1 FCGR2A LANCL2 LRRC34 RHPN1 CCDC87 RBM42 ARHGEF10 CHORDC1 TMEM52 CSRP1 CCDC7 N4BP2 RNF125 EIF6 RYR2 SQLE E2F8 PDPK1 BBS2 KAZALD1 COBL CFAP58 ZNF629 ROS1 SNAI1 PHRF1 STC1 VWDE GSDME RAB26 EFHD1 MXI1 SOX9 CEBPB TRPM2 ACACB PUF60 ZNF473 CBLB SCRN2 LRRC75B HSPBP1 EIF4G1 HSPA1A HES4 SFXN2 MPHOSPH10 KLC4 TDRP INHBB RAB3B SAAL1 GRWD1 HOXB4 MRPL47 TMX2 FLT1 CDCA2 IL17RD OPN3 RAB6B RUBCNL SMIM14 RNF213 CDK18 AKR1C1 NCOA5 HID1 AOAH RAB33B POP1 HDGFL1 ABHD4 HSPA1B RGS4 SLC67A1 H6PD CFAP53 WFDC3 BDH2 ANG RAET1G CPNE7 INSYN2B CXCL2 PCDHGA11 NOP16 SLC5A6 CCT3 COPG2 FAM111A GAS1 PROM2 CA14 LOC400499 KDM7A RSAD2 GPATCH4 CTPS1 BCAN HNRNPU SLC2A12 SLC2A3 PADI4 CDH23 GDPD1 SYT7 HYLS1 GPRASP2 PLA2G4B EXD3 PCSK9 C2orf78 EI24 ABCF1 LHX2 PLA2G4D NT5DC2 GM2A HORMAD1 TLCD1 OSBPL7 CAMK1D JMJD7-PLA2G4B ABTB3 IL1B PNRC1 TRIB3 SDHAF4 MINAR1 HASPIN GNG7 KREMEN2 ELMOD1 YIPF4 LRP3 GCOM1 FGFR1 NXF1 NRIP3 IL20RB SQOR TMT1A ACAT2 HIBADH NUDC PIERCE1 PAQR8 PIP5KL1 HIP1R CAVIN3 PIGQ TCF7 MAGED2 PRR16 UNC5CL HSD11B1 EDAR OSGEPL1 ZNF705D AURKB PDE3A CYP2S1 ABHD12B CCNA1 CTCF WDR46 MYO1D ADGRA2 ANK3 GNE ERN1 RTN1 MR1 INKA1 EPHA4 SLC43A2 CSTA TASOR2 CRISPLD2 NAA80 IFI27L2 TUBA1C YPEL3 DNM1 GAB2 SLCO1A2 COL9A2 ESCO2 SH3PXD2B TCHH SHFL PSMD13 GNAL TRMT6 DISP1 CAP2 ANKFY1 NAT10 HLX POLR2A VEGFA SLC8A1 POU6F1 MCOLN3 SF3B4 SAA1 CFAP251 ANO8 ARRB1 CORO2A CALM1 HEG1 TBC1D2 RAC2 NLRP10 NAA40 CENPN MAGEA4 ALPK1 SHOC1 FA2H AGBL2 ZFP36 PYCR3 MPP4 SOX17 KLHL33 LBH ITGA1 ENTPD2 MYH14 TTC5 GRIK2 VIT CXorf38 PPP1R3B PGGHG MTHFR TMEM9 CYP51A1 SRSF6 MMP14 ZNF486 TLL2 SCFD2 ABTB1 GABPB2 IL22RA1 MPDU1 ARMCX6 LSAMP PITPNA COPZ2 PSMD12 WNK2 NDUFAF4 ZBTB42 STAT2 AIMP2 UTP15 ELMOD2 SEMA3E KAT14 FBXL20 PLA2G12A POP4 PTK6 SRM NXNL2 KIF13B KRTAP2-3 PDGFRB NT5E CCDC33 BHLHE40 REPS2 FRAT1 TMEM116 RRP12 JAK2 TGFB2 OAS1 MRPL1 ASAP3 DNAJB11 P2RX1 STIP1 PPARA PRKCH TMC8 FGFBP1 ATP2A1 YPEL5 DRC4 MAT2A MSMO1 NCF1 GLI1 FGF21 NOC2L WNT2B C20orf96 BACE2 KPNA2 SERPINH1 HMSD KRT13 CCND1 SLC66A3 KLHDC4 PYGO1 ZNF699 SMIM1 SMCO4 CTIF LYPD1 SNCA C1R IFITM10 SLC47A2 SACK1D RRP1 SUSD2 MANSC1 TMOD2 GGACT NR5A2 CEP44 TERT TFCP2L1 NPNT FAM78B BMP6 C14orf132 FOXO6 RAB27B FANCA PCBP4 ELOVL7 F2RL2 NEU1 BTN2A2 KRT14 ICAM5 NPAS2 ZSCAN12 FXYD3 MGAT4A IFI44L STOM ZNF385A NDRG1 NEK11 SAMD11 CLDN9 PKP1 AMDHD1 PELI1 FRMPD2 MYLK2 SLC2A1 DENND2C ZNF641 ELOA LDAF1 MDGA1 KRT4 ZFP14 MFSD11 DNASE2 ATAD3A KIAA0319 RNF215 PMAIP1 EIF2AK3 FUS MBNL2 DDX27 COL6A3 PDSS1 CD44 DDX28 NIP7 RAB3A IL33R DOK3 CENPB SYNGR1 ITPR1 TCIM CLDN16 DFFA DPYSL2 IL1A C22orf23 ATP6V1C2 DLG2 PPP1R14C GREB1 SCO1 TAS2R5 FNDC10 AMZ1 MPHOSPH6 TMC6 LAMB4 POLM ELAC2 SOCS3 DTX3 CHSY3 NETO2 ALDH3A1 ARHGAP31 HSPB8 BSN GABRA3 HRCT1 AMTN PCK2 TMEM11 RFTN1 TLR4 SUGT1 GSDMB RPL26 VSTM1 SPEF2 DUSP1 DDX56 TOE1 SPANXB1 CLBA1 NPY4R NUP153 GALNS PLSCR4 EIF4E3 GPR68 CLTB CLIP4 SDC2 MYBBP1A MICOS10 BBS4 SNPH PTPRE ANGPT4 TP53I11 MYPN LRG1 ABCC2 ZNF277 ISG20 PADI3 NOSIP TSPAN1 FOXC2 EZR KPNA3 SCARB2 RB1 NOTCH3 ERAP1 PLAAT1 PRAME CHST2 MPST KRT15 VAT1 CIP2A ABCA7 ABI3BP FAM167A ALG8 DHRS2 CCR3 GABRQ TOX2 TRIB2 C1QTNF3 CLDN23 SSBP2 CYBA SRPRB TMEM42 CD163L1 DNAJA1 ANK2 MKNK2 SIRT4 SLCO2A1 POLR3F TEP1 SNRPB TIMM22 TRANK1 SURF2 HCLS1 CREG2 AKR1B15 RORB CCNE1 C1QTNF1 INHBA EPOP KYAT1 OBSCN PSD3 B4GALNT3 KLHL3 C19orf47 MIMS2 G0S2 PCSK4 CLGN C3 NECTIN4 CSRP2 PSMC3 ETV5 NRBP2 WDR74 BTBD6 ALS2CL TUBB4B TIGAR CDIP1 BRCC3 NRP2 HMOX1 MXRA7 WDR19 SLC4A3 FSTL1 PLLP UMPS CHAC2 MRGPRF ENDOD1 ASTN1 EBNA1BP2 AP1S2 TNNT3 TTLL3 CFI ISYNA1 CALHM3 TOMM40 MRM3 DUSP10 BRMS1 BMF SCAMP1 H1-0 PAN2 BCL11A PHGDH FAM171B ARHGEF37 EARS2 ROBO4 ANXA9 CADM1 ATOSB ZBTB32 CYP2D6 HSPH1 TIFA FAT4 EPAS1 LMBR1L KLF7 RPP40 PLIN4 POLR3K ZSCAN2 EFNA2 LAMC3 DYNLL1 SREBF2 TWF2 PGAP4 SERPINF2 TP63 RASEF ZNF202 APLP1 STRIP2 B4GALNT1 IQGAP2 URB2 IL32 NPL NEK8 TYW2 BCAR1 GRID1 HEATR5B LPAR2 CCN5 RPS6KA2 IFITM1 PARP11 LYPD5 ESF1 GPI TRIM54 RRAD NOTCH4 PCNA STARD13 PWP2 DLC1 FZD10 BICDL2 CAPN15 PLAUR AKAP5 ACSS1 MBNL3 CCDC34 MARCHF11 MCF2L TTF2 PDE9A DUSP19 FDFT1 DLX3 SYT1 MUTYH SERPINB4 SESN3 SF3A3 BCL6 SLC11A1 SORCS2 KIAA0040 RETREG1 REL MAGEA1 MEMO1 ULK1 CCT6A CAMLG HCFC1R1 PSMB9 PHF7 OSBPL1A KLHL24 GALNT18 ZNF146 TRIM2 CYP1B1 ADM2 MFAP5 PAIP2B MCTS2 VPS35L MAK ZC3H6 ZNF71 CREBBP MRC2 DDIAS OGFOD2 EFNB2 BIRC7 ALKBH7 DACH1 FAM228B SLC26A6 PI3 SMIM3 LARGE1 PIK3AP1 SLC38A10 EYA2 HES2 FAM222A SNTA1 KIF21B RHOBTB3 ISM1 APOL1 KLHL30 TRIM4 MYCL STARD5 AEN TTC32 NSG1 PDE1C FBXW8 AKR1B10 PDE2A PWWP3B CDH1 ABCA13 HSH2D GPATCH1 ALPK3 MUC16 BACH2 ZC3H12B ZEB1 GLT8D2 FRMD4B ZSCAN5A SULF2 GFPT2 MYOM3 SCART1 IFT70A SYK CDK5R2 XPO6 CPM HRK TRPC1 SHISA2 CGGBP1 CLCF1 BYSL HLF RRP15 DAB2 RHNO1 EGLN2 CPA4 MAP2K5 SGF29 FBXO48 HDX PRTG CFAP74 ACVR2B
